Paper: PMC5980577
Gene lists read by software from the paper's tables and supplementary files (Rummagene). Names were converted to human gene symbols, whatever the organism studied; row order is not kept.

Column: PSP4-7-321-s003.docx-0-Transporter
Caption: Supplementary Table S1 Interpretation of osimertinib transporter inhibition data using basic static model Supplementary Table S2 Comparison of the key physiological differences between oncology population based on Cheeti et al.,7 compared to healthy volunteer population of the Simcyp simulator Supplementary Table S3 Table showing the CYP3A4 Induction EC50 and Emax values from three human hepatocytes and an input parameters used in the simulator after calibration Supplementary Table S4 Simcyp input parameters for CYP3A/P‐gp modulators and substrates Supplementary Table S5 Trial design for osimertinib DDI simulations with rifampicin, efavirenz dexamethasone, itraconazole, simvastatin and rosuvastatin Supplementary Table S6 Dexamethasone PBPK model development and verification with clinical DDI data  Click here for additional data file
Genes (6): SLCO1B1, ABCG2, SLCO1B3, SLC47A1, SLC22A8, SLC47A2
